Paper: PMC9120093
Gene lists read by software from the paper's tables and supplementary files (Rummagene). Names were converted to human gene symbols, whatever the organism studied; row order is not kept.

Column: 10147_2022_2129_MOESM2_ESM.xlsx-Sheet1-Differentially_expressed_exosomal_LncRNAs_analyzed_by_RNA_sequencing
Caption: Supplementary file2 (XLSX 15 KB)
Genes (34): CLU, FTH1, NRGN, PPBP, MAP3K7CL, PGRMC1, RPL37A, RPL29, GNG11, RPL28, PF4V1, F13A1, TMSB4X, MYL9, ITGB3, B2M, TUBB1, SH3BGRL3, RPS11, ITM2B, SPARC, CD74, PF4, BEX3, CCL5, GP1BB, OST4, TAGLN2, ITGA2B, S100A9, RGS18, GPX1, S100A8, CAVIN2
